Source: Rummagene, which extracts columns of genes from supplementary tables. Genes are given as human symbols even where the study used another organism, and not in the table's order.

Genes (45): ABCA2, ARID1B, ASAP2, ASXL1, BCL11A, BCL2, BRD4, CASP2, CD38, CDC25A, CDK6, CXCR4, E2F1, ERG, EXO1, EZH2, FLT3, FOS, GFI1, GNAQ, HIVEP2, IKZF1, JAK2, JMJD1C, JUN, KRAS, LMO4, MBNL1, MCM3, MEF2C, MEF2D, MEIS1, MSL3, MYC, NF1, PAX5, PROM1, PTPN11, RUNX1, SMAD3, TAPT1, TERT, TP53, WT1, ZNRF1
Column: HEM3-10-e70530-s002.xlsx-SEM_MCC_probe_list-SequenceName

Genes (53): ARID1B, ARID2, ASXL1, BAHCC1, BCL2, CBFB, CDK6, CDKN1B, CEBPA, CXCR4, DNMT3A, DOCK2, E2F1, ETS2, EZH2, FLT3, FZD1, GNAQ, IDH1, IDH2, IGF2BP2, IKZF1, IRF8, IRX5, ISL2, JMJD1C, KRAS, LHX2, MEF2C, MEF2D, MEIS1, MKX, MYC, NRAS, PHF10, PIK3R5, PTBP1, PTMA, PTPN7, RUNX1, RUNX2, SATB1, SATB2, SMAD3, SMC4, SOX4, SPI1, STK11, TAPT1, TERT, UNCX, XPO1, ZEB2
Column: HEM3-10-e70530-s002.xlsx-OCIAML3_MCC_probe_list-Gene

Genes (57): ANTXR2, ARID1B, ARID2, ARPP21, BAZ2B, BCL2, BCL7A, BLNK, BMI1, CCN2, CD69, CDK6, CDKN1B, COMMD3, CPEB2, CRADD, DIPK1C, ELF1, ERG, EVI2A, FAM53B, FLT3, FOXP1, GNAQ, HOXA10, HOXA3, HOXA7, HOXA9, IGLL1, JMJD1C, LEF1, MBNL1, MEF2C, MEF2D, MEIS1, MLLT10, MYB, NRIP1, PARP15, PAX5, PRDM8, PROM1, REEP3, RNF220, RUNX2, SATB1, SENP6, SKIDA1, SMARCA2, SOCS2, SUPT3H, TAPT1, UHRF1, WEE1, ZC3H12C, ZCCHC7, ZEB2
Column: HEM3-10-e70530-s002.xlsx-Patient_probes_873_1823_9422-gene

Genes (34): ARID2, BAZ2B, BMI1, CDK6, CDKN1B, CEBPA, COMMD3, CPEB2, CRADD, ELF1, FLT3, FOS, FOXP1, HOXA10, HOXA9, JMJD1C, MBNL1, MEF2C, MEIS1, MLLT10, MYB, PTBP1, PTMA, REEP3, RNF220, SATB1, SENP6, SKIDA1, SMC4, SOCS2, TP53, XPO1, ZCCHC7, ZEB2
Column: HEM3-10-e70530-s002.xlsx-P4298_probe_list-gene

Paper: PMC13811544
